Paper: PMC6996521
Gene lists read by software from the paper's tables and supplementary files (Rummagene). Names were converted to human gene symbols, whatever the organism studied; row order is not kept.

Column: MCS004671And.nxml--Gene
Caption: primary (P), first recurrence (R1), second recurrence (R2), and extracranial metastasis (M) tumors (Supplemental **Table 1**)  Variants identified from genomic profilingNF1RB1TERTTP53QKI
Genes (5): NF1, QKI, RB1, TERT, TP53
